Paper: PMC8875317
Source: Rummagene, which extracts columns of genes from supplementary tables. Genes are given as human symbols even where the study used another organism, and not in the table's order.

Column: life-12-00293.nxml--ELISA_Kit
Caption: 23 analyzed gene–protein pairs. For the “no time-shift” analysis, the corresponding number was five (**Table 5**)  Correlation (r-values) between mRNA and protein of ET-1 stimulated CMs. Bold text indicates a higher correlationGene SymbolCCL2CCL20CCL3CCL4CHI3L1COL1A1CXCL8HMOX1HSPG2LDLRMMP1NPPBPRSS8RARRES2SERPINE1THBDTNFRSF10BTNFRSF11BCXCL1HBEGFNPPAPGFVEGFA
Genes (5): COL1A1, IGFBP7, NPPA, NPPB, SERPINE1
